Source: Rummagene, which extracts columns of genes from supplementary tables. Genes are given as human symbols even where the study used another organism, and not in the table's order.

Genes (8): CRP, CHI3L1, TNF, CD163, VCAM1, IL6, MIF, IL10
Column: 15010_2024_Article_2192.nxml-Table_3-Unnamed_0

Paper: PMC11288987
